Source: Rummagene, which extracts columns of genes from supplementary tables. Genes are given as human symbols even where the study used another organism, and not in the table's order.

Genes (30): ALDH1B1, ALDH2, ALDH7A1, B4GALT3, BST1, CHIT1, DNMT1, DNMT3B, DPYD, EXTL1, GAD1, GAMT, GATM, GPD1, GPD1L, INMT, KMO, KMT5C, LYPLA2, NNMT, PIPOX, PLA2G15, PLA2G4A, PYCR1, PYCR3, SETD7, TARS3, TDO2, TYMP, XDH
Column: main.nxml--Gene
Caption: the associated fold changes in TCGA data were termed the integrated metabolomic/transcriptomic gene signature (**table 2**)XDHTDO2GAD1CHIT1DNMT3BPYCR1KMOTYMPPYCRLSUV420H2B4GALT3LYPLA2PLA2G15DNMT1NNMTBST1TARSL2SETD7GPD1GPD1LEXTL1GATMGAMTALDH7A1DPYDALDH1B1PLA2G4APIPOXALDH2INMT

Paper: PMC4861129
